Gene lists read by software from the paper's tables and supplementary files (Rummagene). Names were converted to human gene symbols, whatever the organism studied; row order is not kept.

Genes (10): CHDH EDNRA EGLN1 ELF2 EPAS1 NOS2 PIK3CA PRKAA1 TNC VEGFA
Column: v1.xml-Table_1-Gene

Paper: PMC3146554
